Gene lists read by software from the paper's tables and supplementary files (Rummagene). Names were converted to human gene symbols, whatever the organism studied; row order is not kept.

Genes (9): AKT1, BRCA1, BRCA2, CDH1, JAK2, NF1, PIK3CA, PTEN, TP53
Column: v1.xml-Table_3-Gene

Paper: PMC5241251
